Paper: PMC9953601
Gene lists read by software from the paper's tables and supplementary files (Rummagene). Names were converted to human gene symbols, whatever the organism studied; row order is not kept.

Column: biology-12-00290.nxml--Symbol
Caption: of structural proteins, enzymes, ion channels and transporters, receptors, and growth factors, among others (**Table 1**)  Most representative genes involved in the pigmentary process, with expression controlled by the transcription factor MITF. DHI: 5,6-dihydroxyindole; L-DOPA: L-3,4-dihydroxyphenylalanineMelanosomes BiogenesisPMELMLANAGPR143Biochemical Synthesis of MelaninTYRTYRP1DCTRegulation of Melanosomal pHSLC24A5SLC45A2Melanosome TransportRAB27ARegulation of MelanogenesisMC1RKITEDNRB
Genes (12): TYRP1 SLC24A5 GPR143 DCT TYR PMEL MLANA EDNRB KIT SLC45A2 MC1R RAB27A
